Paper: PMC5412311
Gene lists read by software from the paper's tables and supplementary files (Rummagene). Names were converted to human gene symbols, whatever the organism studied; row order is not kept.

Column: ijms-18-00725-s001.xlsx-Supplementary_Table_1-IPA_ID
Caption: Click here for additional data file
Genes (39): ATP6V1B2, SDHA, GLUL, CCT5, DPYSL3, TUBB4B, ATP5F1A, TUBB4A, GPI, ATP6V1B1, ATP6V1A, VIM, CKB, ALDOC, HSPD1, LDHB, PSMC2, ALDH7A1, ENO1, YWHAQ, TRAP1, SEPTIN6, GPX4, NDUFS1, ATP5PD, NDUFS2, CCT8, HBZ, ACTG1, SYN1, PPM1A, GNAO1, PSMD8, TUBB2B, GNB1, HSPA9, STXBP1, VDAC3, FABP3

Column: ijms-18-00725-s001.xlsx-Supplementary_Table2D-Upstream_Regulator
Caption: Click here for additional data file
Genes (239): WNT7A, ARNT, NR4A3, RICTOR, S100A4, AZGP1, PLD2, NTRK3, DEF6, HIF1A, MAP4K4, IGF1R, PRL, ESRRA, RND3, GFAP, NEDD9, ETV1, PPARGC1A, NEUROD2, DYSF, UHRF2, EPO, INS, GPX1, SNAI2, SREBF2, TIAM2, NF2, PRKAA2, SURF1, OGT, APAF1, GAPDH, HRAS, MUC1, BCL3, SNCA, GATA3, PADI2, NRIP1, ASB9, IRS1, KLF15, FMR1, HSF4, CTNND1, KDM4B, ERBB2, PIK3CA, PPARGC1B, FAF1, NCOA4, LRP8, BARX2, NPAS4, UTRN, RHOJ, MYCL, SCAP, IL2, HOXA9, GNG7, GJA1, FOS, IFRD1, GNG13, LOXL2, ADORA2A, NRG1, MUC4, AKT2, PLD1, PARK7, IFT57, ZBTB20, THY1, XDH, GIMAP1-GIMAP5, MAPK7, CASP1, BDNF, EFEMP1, CTNNB1, PLCD1, MEF2C, FOXI1, HNRNPAB, AK1, HTT, LRP6, ATP6V1B1, PSEN1, CACNA1C, ESRRG, ITGA9, SOD1, SFRP4, GCK, RET, SFRP1, HIPK2, PKM, PODXL, IL5, YWHAG, HSF2, MRAS, LAMC1, STAT4, PLN, WWC1, MECP2, PRNP, GADD45A, MYC, ELK3, APP, CSNK2A1, MAPT, MED13, KDM8, EN1, IL3, CHD5, PLIN5, HDAC6, IDH2, MSX2, RXRG, HEXIM1, PPID, SDCBP, MST1R, PLAUR, RAB7A, PML, GLIPR2, HSF1, MYCN, PRKAR1A, PDX1, SRSF2, SP1, ETV4, SREBF1, CLCA2, BTRC, ELK1, EGFR, RHO, NUBPL, ZNF148, WDR5, TWIST2, GLIS2, IL32, NKX2-5, NFE2L1, TFAM, PTPN23, GDNF, NCSTN, MKNK1, ACTA2, LEP, RAB1B, TP53, LASP1, BMP7, ZEB2, SLC13A1, APLN, STOX1, SLC12A6, ELK4, SCUBE3, WWP2, NME3, ZNF652, MITF, CLDN1, ROR1, BMI1, EPAS1, HOXA7, LONP1, BSG, NPY, PGK1, GNB3, SPRED2, RTN4, MED30, SCARB1, INSR, POU3F2, KLF11, CCR1, FOXO3, SOX4, IDH1, EN2, FOLR1, FABP5, NR1D2, OGA, ID4, MAD2L2, TFAP4, GABBR2, SRSF1, PDCL, FAAH, GPI, NSD2, NCAM1, DDIT3, HOXA13, RLIM, SLC6A4, NRF1, PTTG1, KDM6B, CD38, NFE2L2, LIMA1, NTRK2, TIMP3, GLI1, ULK1, MCAM, USP37, SOX11, POSTN, GSK3B, CUL4B, NRL, SPP1
